Gene lists read by software from the paper's tables and supplementary files (Rummagene). Names were converted to human gene symbols, whatever the organism studied; row order is not kept.

Genes (23): POSTN, C1QC, SLURP2, TRPV6, ALB, NCCRP1, GPNMB, GOLT1B, RETN, C1QB, SEC11A, SCGB3A1, C1R, DDX55, C1S, SNX18, YIF1B, MBP, RPL8, DMBT1, PRKCQ, COMP, MGST2
Column: jciinsight-9-177937-s165.pdf-2-Symbol

Genes (28): MBLAC2, ABHD14B, CCNY, PXK, PLXND1, PTK2, OSTF1, INPP5A, ZAP70, ALDH7A1, GDF9, SH3GLB2, F7, CHGB, NAB2, SERPINB12, RPS5, GRHPR, PTGDS, CORO7, ANGPT1, SORD, FYN, TUBA8, CXCL12, LMNA, NCOR2, GLB1
Column: jciinsight-9-177937-s165.pdf-3-Symbol

Paper: PMC11382876
